Paper: PMC5958612
Gene lists read by software from the paper's tables and supplementary files (Rummagene). Names were converted to human gene symbols, whatever the organism studied; row order is not kept.

Column: v1.xml-Table_1-Unnamed_1
Genes (8): CLDN1, CLDN14, CLDN16, CLDN19, MARVELD2, OCLN, PMP22, TJP2
